Paper: PMC5414038
Gene lists read by software from the paper's tables and supplementary files (Rummagene). Names were converted to human gene symbols, whatever the organism studied; row order is not kept.

Column: ncomms15193-s6.xlsx-Data_5-Unnamed_6
Caption: Supplementary Data 5Hemopoietic or Lymphoid Organ Development genetic score SNPs
Genes (39): BLNK, CARTPT, CD3D, CD4, CDC42, CDK6, DYRK3, ETS1, HDAC4, HDAC5, HDAC7, HDAC9, IL12B, IL4, JAG2, KIRREL3, MAFB, MAL, MAP4K1, MLF1, MYH9, NCOA6, NFAM1, NHEJ1, NOTCH2, PRL, PTPRC, RAB3D, RUNX1, SART1, SOCS5, SPI1, SPINK5, TBX1, TGFB2, TPD52, ZAP70, ZBTB16, ZNF675

Column: ncomms15193-s5.xlsx-Data_4-Unnamed_6
Caption: Supplementary Data 4Biocarta PYK2/Keratinocyte genetic
Genes (33): BCL2, CALM1, CEBPA, CHUK, CRKL, EGF, EGFR, ETS1, FOS, GNAQ, HOXA7, HRAS, JUN, MAP2K1, MAP2K3, MAP2K4, MAP2K6, MAP3K14, MAP3K5, MAPK1, MAPK13, MAPK14, MAPK8, PAK1, PPP2CA, PRKCA, PRKCB, PRKCE, PRKCH, PRKCQ, RAF1, RIPK1, TNFRSF1B
